Paper: PMC11274884
Source: Rummagene, which extracts columns of genes from supplementary tables. Genes are given as human symbols even where the study used another organism, and not in the table's order.

Column: biomedicines-12-01523.nxml-Table_2-Serotype
Genes (29): ABCD1 AP4M1 ARSA ASPA BDNF CLN3 CLN6 CYP46A1 DDC GAD1 GALC GAN GBA1 GDNF GLB1 GRN IDS IDUA IGHMBP2 MECP2 MFSD8 NAGLU NGF NGLY1 OTC PAH SGSH SMN1 TPP1
